Paper: PMC3446340
Gene lists read by software from the paper's tables and supplementary files (Rummagene). Names were converted to human gene symbols, whatever the organism studied; row order is not kept.

Column: bcr3187-S2.DOCX-0-Gene_symbol
Caption: of primers used to amplify miR-16 candidate target genes is shown in Additional file **2**  Additional file 2Candidate miR-16 target genes assessed by RT-qPCR. The official name and the function of the predicted miR-16 target genes that were assessed by RT-qPCR are shown. In the Primers column, F indicates the sequence of the forward primer used and R the one of the reverse  Click here for file
Genes (10): TRAF3, BCL2L2, DMTF1, RAF1, CCNE1, RAP2C, BDNF, CCNT2, WNT3A, RREB1
